Gene lists read by software from the paper's tables and supplementary files (Rummagene). Names were converted to human gene symbols, whatever the organism studied; row order is not kept.

Genes (11): CCR4, CCR6, CCR7, CD14, CD19, CD4, CD8A, CXCR3, IFNG, IL2, TNF
Column: 41467_2024_45058_MOESM1_ESM.pdf-0-Marker

Paper: PMC10817963
